Paper: PMC8310791
Gene lists read by software from the paper's tables and supplementary files (Rummagene). Names were converted to human gene symbols, whatever the organism studied; row order is not kept.

Column: 10038_2020_Article_896.nxml--Mutated_Gene; 10038_2020_Article_896.nxml--Gene
Caption: spectrum of all 15 standing out variants included 11 missense variants, 1 nonsense variant, **2**  Genetic characteristics of 20 HLDs patientsTUBB4APOLR3APOLR1CSOX10TMEM106BDEGS1TMEM63A
Genes (7): TUBB4A TMEM106B SOX10 TMEM63A POLR3A POLR1C DEGS1
